Source: Rummagene, which extracts columns of genes from supplementary tables. Genes are given as human symbols even where the study used another organism, and not in the table's order.

Genes (7): BRCA2, CENPF, ID2, NDUFB9, PDP1, SPATA31H1, SSBP1
Column: fmicb-14-1138674.nxml--Lasso_feature_list
Caption: mRMR and PFI feature lists, were obtained, which are provided in Supplementary Table S1. **Table 2**  The top 10 features in five feature listsSLC16A14THRAP3STAC3ATF5RAD51CDC45GABPB1CTNNBL1ARHGAP42PSME2

Genes (10): CENPF, GTSE1, HSP90B1, ITGAE, ITM2C, LPAR3, RPRD1B, SPATA24, TK1, TPX2
Column: fmicb-14-1138674.nxml--LightGBM_feature_list

Genes (9): C1QC, C2, CAV1, GLS2, NEU3, NFE2L2, SDC1, SMC5, ZFC3H1
Column: fmicb-14-1138674.nxml--MCFS_feature_list

Genes (10): ATP6V1E1, CSF1R, CUL3, NEU3, SRPRB, TOP1, TSLIG3B, TSSK4, UBE2H, ZNF672
Column: fmicb-14-1138674.nxml--mRMR_feature_list

Genes (10): ARHGAP42, ATF5, CDC45, CTNNBL1, GABPB1, PSME2, RAD51, SLC16A14, STAC3, THRAP3
Column: fmicb-14-1138674.nxml--PFI_feature_list

Genes (398): A1BG, A1CF, A2M, A2ML1, A3GALT2, A4GALT, A4GNT, AAAS, AACS, AADAC, AADACL2, AADACL3, AADACL4, AADAT, AAGAB, AAK1, AAMDC, AAMP, AANAT, AAR2, AARD, AARS1, AARS2, AARSD1, AASDH, AASDHPPT, AASS, AATF, ABAT, ABCA1, ABCA10, ABCA12, ABCA13, ABCA2, ABCA3, ABCA4, ABCA5, ABCA6, ABCA7, ABCA8, ABCA9, ABCB1, ABCB10, ABCB11, ABCB5, ABCB6, ABCB7, ABCB8, ABCC1, ABCC10, ABCC11, ABCC12, ABCC2, ABCC3, ABCC4, ABCC5, ABCC6, ABCC8, ABCC9, ABCD1, ABCD2, ABCD3, ABCD4, ABCE1, ABCF1, ABCF2, ABCF3, ABCG1, ABCG2, ABCG4, ABCG5, ABCG8, ABHD1, ABHD10, ABHD11, ABHD12, ABHD12B, ABHD13, ABHD14A, ABHD14A-ACY1, ABHD14B, ABHD15, ABHD16A, ABHD16B, ABHD17A, ABHD17B, ABHD17C, ABHD2, ABHD3, ABHD4, ABHD5, ABHD6, ABHD8, ABI1, ABI2, ABI3, ABI3BP, ABL1, ABL2, ABLIM1, ABLIM2, ABLIM3, ABO, ABR, ABRA, ABRACL, ABT1, ABTB1, ABTB2, ACAA1, ACAA2, ACACA, ACACB, ACAD10, ACAD11, ACAD8, ACAD9, ACADL, ACADM, ACADS, ACADSB, ACADVL, ACAN, ACAP1, ACAP2, ACAP3, ACAT1, ACAT2, ACBD3, ACBD4, ACBD5, ACBD6, ACBD7, ACCS, ACCSL, ACD, ACE, ACE2, ACER1, ACER2, ACER3, ACHE, ACIN1, ACKR1, ACKR2, ACKR3, ACKR4, ACLY, ACMSD, ACO1, ACO2, ACOT1, ACOT11, ACOT12, ACOT13, ACOT2, ACOT4, ACOT6, ACOT7, ACOT8, ACOT9, ACOX1, ACOX2, ACOX3, ACP1, ACP2, ACP3, ACP4, ACP5, ACP6, ACR, ACRBP, ACRV1, ACSBG1, ACSBG2, ACSF2, ACSF3, ACSL1, ACSL3, ACSL4, ACSL5, ACSL6, AFG1L, AKAP19, ALPK1, ANLN, ARCN1, ARHGAP42, ARIH1, ARMCX3, ATF5, ATP5IF1, ATP6V1E1, BATF2, BMP10, BOC, BRCA1, BRCA2, C1QA, C1QC, C2orf72, CASP3, CAV1, CAVIN2, CCDC117, CCDC47, CCL17, CCRL2, CD101, CD55, CD81, CD86, CDC42EP2, CDK1, CDKL4, CEMIP, CENPN, CEP128, CEP350, CHAF1B, CHEK1, CLDND1, CLSPN, COBLL1, CORO1C, COX6B1, CPM, CRTAC1, CSF1R, CTNNBL1, CUL3, CWC22, CYB561D1, DCLRE1C, DEK, DENND5B, DIPK2A, DLG1, DNAH8, DNAH9, DNAJC28, DTL, EEF1B2, EIF3L, ELL2, ELMO2, ESPL1, EXTL3, FAM209A, FAM86B1, FAXC, FCRL4, FEN1, FUT8, FYB1, GAB1, GABPB1, GCNA, GDAP1L1, GDF15, GLS2, GP9, GPRC5D, GTSE1, H4C8, HDAC3, HID1, HJURP, HMBOX1, HNRNPF, HSP90B1, ID2, IGF1, IGLL5, ING4, INTS10, IP6K1, IRF2BPL, ITGAE, ITGB4, JCHAIN, KANTR, KCTD18, KIFC1, KLHL14, KRABD2, LARP1B, LEFTY1, LMTK1, LPAR3, LRRD1, LYG2, MACC1, MACF1, MCM10, MED14, MED8, MEPCE, METTL14, METTL3, MEX3B, MGAT2, MIXL1, MKI67, MOXD1, MRPS18B, MTFR2, MZB1, NCOA5, NDUFB9, NEUROG2, NID2, NMT1, NPC2, NRG4, NT5M, OBI1, OLFML2B, OR13D1, ORAI3, PALM, PARP14, PARP6, PDP1, PIWIL3, PLA2G2F, PLPP3, PLS3, POU2AF1, PRXL2C, PSME2, PTAR1, PVALEF, PXK, RAB30, RAB35, RAD51, RALGAPA1, RBBP6, RNF121, RNF126, RNF185, RSPH14, RYBP, SACK1E, SCNN1G, SDC1, SDC3, SERPINA10, SEZ6, SLA, SLC16A1, SLC16A14, SLFN12L, SPATA24, SPATA31H1, SPRY3, SRPRB, SSBP1, STAC3, SULT1C2, TAGAP, TCF7L2, TCP11L2, TIMM17A, TM2D3, TMEM52, TNF, TNFAIP3, TNFRSF17, TNFRSF6B, TNFSF9, TOPBP1, TOR4A, TPI1, TPP1, TPX2, TRIM23, TRIM6, TRMT13, TSG101, TSHR, TSPO2, TTBK2, UNC13B, USP3, UTS2R, YIPF1, YWHAE, YWHAG, ZBTB32, ZFAND6, ZMAT2, ZNF521, ZNF676, ZNF75D, ZNF836, ZNF846
Column: Table_3.XLSX-Sheet1-Features_in_one_feature_set
Caption: Intersection of feature sets used to construct feasible random forest classifiers on five feature lists  Click here for additional data file

Genes (33): ABCB4, ABCB9, ACOXL, BHLHE41, C1QB, C2, CCDC28A, CENPF, E2F8, EIF2AK3, GPR132, IFI27, ITM2C, MAX, MFAP1, NODAL, NT5DC2, PAXBP1, RNF213, SLC35F6, TGIF2, THRAP3, TK1, TOP1, TRIM52, TSLIG3B, UBE2H, VAMP1, YY1, ZBTB26, ZFC3H1, ZNF672, ZNF852
Column: Table_3.XLSX-Sheet1-Features_in_two_feature_sets
Caption: Intersection of feature sets used to construct feasible random forest classifiers on five feature lists  Click here for additional data file

Genes (8): CDC45, DNASE2, NEU3, NFE2L2, RPRD1B, SMC5, SNRPG, TSSK4
Column: Table_3.XLSX-Sheet1-Features_in_three_feature_sets
Caption: Intersection of feature sets used to construct feasible random forest classifiers on five feature lists  Click here for additional data file

Paper: PMC10063797
